Paper: PMC13229236
Source: Rummagene, which extracts columns of genes from supplementary tables. Genes are given as human symbols even where the study used another organism, and not in the table's order.

Column: pnas.2537490123.sapp.pdf-1-TM9SF3
Genes (36): RAB6A TMED10 RHOA CLTC HSPD1 GRIPAP1 EBP TEX264 DDX39B RFC2 P4HB RCC2 ACTN1 UBA1 NCAM1 SERPINA1 WDR77 EEF1A1 SLC25A3 DDX39A OSTC PSMD1 CDK1 EIF3K MYCBP ENO1 SH3GLB1 BSG HLA-A ANXA2 TRAPPC3 APOA1 HNRNPA1 PSMA2 PRKAR2A VDAC2

Column: pnas.2537490123.sapp.pdf-1-TBL2
Genes (37): TKFC ECM1 FASN COPS4 FAM114A2 PSMC2 RANBP1 KRT10 PROCR RAB7A PSMC5 TRAP1 HPRT1 AGPS PSMB2 VDAC1 PSMA6 DARS1 GNB1 ART4 ACAT1 OAT AZGP1 PSMB1 STK31 DPM3 GALNT2 DIABLO MYL4 CTSD ST13 CPT2 PSMB4 PSMC3 PSMA5 SPZ1 PSMA3

Column: pnas.2537490123.sapp.pdf-1-EMC1
Genes (37): SLC3A2 IFIT3 CALR PKM NDUFS2 R3HDM1 EIF3E TBCD SYNCRIP KPNA2 HSPB1 STAT3 SRP54 RPL19 NACA LRPPRC QPCTL NAMPT HSP90B1 FLNA TTC1 COPB2 AIFM1 DDB1 NUCLEOLIN SCFD1 RPS20 ALG5 PPIB HLA-C ECPAS SGTA ACSL3 VCP FANCI IFIT2 PFKP

Column: pnas.2537490123.sapp.pdf-1-DSC3
Genes (37): S100A9 PITPNB LMAN1 HMOX1 SAR1A STRAP RPS4X FKBP8 DIS3 TMED9 REEP5 RPL36A PPP2R1B NUP93 RPL23A H2BC21 CKM PFDN2 HIGD1A XPOT H4C8 RPL14 RCN2 RPL31 CASP14 S100A6 XRCC6 RPL18A TNPO3 LYZ RAP1A VIM RBM4 RPS19 STX12 TSPO SF3B3

Column: pnas.2537490123.sapp.pdf-1-MRPL12
Genes (37): PCYOX1 AHSG IQGAP2 UBE2J1 TMED2 TOMM70 AAMP ILF2 KRT86 ZNF879 SLC16A1 PSMD2 RRM1 NAP1L1 DSTN RTN3 ARF4 FASTKD4 COMMD9 HNRNPAB ARL8B ARL6IP1 RPL37A SSB RRP1 TDRD15 MYL6 RANGAP1 APOL2 RPL23 APOB RAN RAB11A CBS CSTA ACTG1 ORC3

Column: pnas.2537490123.sapp.pdf-1-GALK1
Genes (37): PGK1 SURF4 SEC22B PRMT5 LETM1 CLPP PSMD11 IPO7 STXBP3 RPL22 HAT1 PGRMC1 TOMM40 MICAL2 TTI1 PGRMC2 USO1 VAPB HSP90AA1 DNAJA2 KRT19 NAPA PSME3 PRORP AP2S1 UTP4 RCOR1 XPO1 ALOX12B PLIN3 COXFA4 RIGI GET3 SNRPD2 TIMM44 IPO5 TTC4

Column: pnas.2537490123.sapp.pdf-1-RPS27
Genes (36): HCCS GCLM PCBD1 RAB5C RPS10 RPS8 RAB8A LGALS7 TPI1 STT3A RAB13 RARS1 RAB10 SUB1 BCAP31 CCT8 ATP1B3 KRT6C COPB1 ABCE1 RAP1B TNNI2 RPS16 NASP PSMC1 EIF5 EMD RAB2A SNRPD1 SEC61B ROMO1 ATP5PO EIF2B2 RAB5B IDH2 SSR4

Column: pnas.2537490123.sapp.pdf-1-KRT27
Genes (36): VAT1 KRT73 DCUN1D5 SERPINB12 LRRC59 HEATR3 ACAD9 LPCAT1 DIS3L EXOC8 PHB2 SCAMP4 KRT78 ATP5MK CDK5RAP3 DERL1 SDF2L1 TMED4 NUP37 CHCHD4 STT3B TBC1D15 HRNR XPO4 MRI1 TNPO1 SGTB CCDC47 TMX1 DNAAF5 POF1B TOR1AIP2 SNF8 FAF2 NCAPG MGST2

Column: pnas.2537490123.sapp.pdf-2-SDHB
Genes (41): CAND1 DDRGK1 KCNH2 NOMO3 VKORC1 NUDT13 NPIPA2 HSPA1A RER1 DNAJB6 HNRNPUL1 IL1RAPL2 NGLY1 PSME1 TAMM41 TRPV1 DDOST ENAH PSMA7 DHCR24 TPD52L2 GGCT RPSA SLC7A1 SET RAB18 LUC7L PSME2 CUL2 YBX3 UQCRH CD276 TPM1 RAB4A ALB TMUB1 ADRM1 PSMC6 TPM3 BOLA2 CD99

Column: pnas.2537490123.sapp.pdf-2-CDSN
Genes (42): HSPA6 TUBB RPS7 MOGS SOD2 ELOB PRDX1 RPS14 SHROOM3 RPL5 CYB5A HBB TUFM LMNA RPS24 PSMB3 HINT1 RPS27A NSF LGALS1 HNRNPH1 UCK2 TPP1 CSE1L PDHB TECR FUBP1 LMAN2 RPL13A HSPA9 FDFT1 AHCY PHGDH RUVBL1 CAT HADHA SPATA7 ATP2B2 HNRNPU PRPS1 NSDHL NME1

Column: pnas.2537490123.sapp.pdf-2-AARS
Genes (42): HK1 ERGIC1 LAMP2 CYP51A1 SMU1 CYB5R3 SERPINH1 FAM162A TMEM33 DNM1L HUWE1 APOC3 TMT1A TPM2 HNRNPK USP9X TFRC H1-10 SSBP1 RPN2 GPS1 TUBAL3 B2M GLS MTHFD1 PPP2R1A RIMOC1 FAR1 NPLOC4 CYB5B MYH7 RAB14 PSMC4 TPD52 EIF4A1 PRSS3 HNRNPD RNF126 NPM1 RPS9 RPL24 SPTLC1

Column: pnas.2537490123.sapp.pdf-2-COPS8
Genes (42): CPT1C STARD3 EIF3F SMC4 DUSP9 GOT2 GNPAT CAPN1 ADPGK PSMD13 LAMP1 UBQLN1 B4GAT1 NCLN CMBL ZMPSTE24 TRIM28 CALM3 PSMD3 SDHA HADHB TMEM109 UCHL5 GLS RAP1GDS1 ATP6V1H ALCAM SAAL1 CCT3 TYMP PSMD7 SRSF2 ARL6IP5 CKAP4 RPL3 IPO4 CCT6A NCAPD2 CALU BZW2 SYAP1 TMEM63A

Column: pnas.2537490123.sapp.pdf-2-SEC61A1
Genes (42): SAAL1 PSMB7 QSOX2 EEF1D SRP9 FABP5 RPL26 TUBA1C SLC30A7 PRSS1 STX18 PPID MLEC HIKESHI RPL8 RPL28 ENO3 RPL35 RAB35 RPL27A ELOC EIF2B3 RPS3 LANCL1 HLA-B HSD17B11 VAMP2 YBX1 RACK1 RPS2 RRAS2 DAD1 ERGIC2 SLC25A1 GSTK1 AHSA1 NDUFS3 CAD RPL18 EIF2B4 YWHAZ RPL32

Column: pnas.2537490123.sapp.pdf-2-COL1A1
Genes (42): RPLP2 TUBB4A ATP1A1 HSP90AB1 APOA2 CSTB ATP5F1B PCNA KRT5 EEF2 TCP1 KDELR1 ATP5F1A PSAP RPS12 CNP INSR KRT13 PIP CFL1 PSMA1 IFIT1 KRT16 GNAI3 KRT6B HSPA5 IGF2R NME2 SPRR2A RPN1 EPHX1 GSTM3 SLC25A6 MYH1 SLC25A5 KRT14 GAPDH S100A8 HSPA8 SEMG1 EEF1B2 DSP

Column: pnas.2537490123.sapp.pdf-2-SNRPD3
Genes (42): MSMO1 MLLT11 KRT17 SLC1A5 PRKDC TOMM20 TNPO2 SEMG2 KARS1 DSG1 KPNB1 DCD RAB1A MAD2L1 CCT2 ERH PTK7 TUBA1B SLC7A5 RBX1 TUBB8 RBBP7 PCBP1 KRT77 TUBB4B KRT33B EIF5A CST6 DSC1 BAX PKP1 KRT31 DSG2 RPS25 TRAF2 HERC1 TUBB2A MTX1 TRIP13 RPL7A RHOG RPL10A

Column: pnas.2537490123.sapp.pdf-2-SFXN1
Genes (41): MTCH2 FIS1 NCDN TELO2 RPL36 DNAJB11 CMTM6 RIC8A DNAJC7 SEL1L COA3 BZW1 GSDMA PCBP2 STOML2 ABT1 VDAC3 HACD3 PREB SEC63 COPG1 ATXN10 GIN1 CHD3 NPTN UQCR10 CYB5R1 RAB21 IPO11 SAMHD1 RDH11 TMED5 C1QBP PLAA RUVBL2 APMAP CISD1 MYH2 RFC3 HNRNPF STIP1

Column: pnas.2537490123.sapp.pdf-3-HBA2
Genes (15): PDXDC1 MPDU1 YARS1 CAPN3 HSD17B10 MCM3 JUP KRT6A CLPTM1 PSMD12 LGALS3BP GAN PEX19 ACADSB ATP2A2

Column: pnas.2537490123.sapp.pdf-3-SSR1
Genes (14): ATP5MG COPA TGM3 ABCD3 PRMT1 HM13 CDC45 AGK EIF2B5 ARG1 CDC42 SDF4 NNT H2AZ1

Column: pnas.2537490123.sapp.pdf-3-A2ML1
Genes (13): ACTC1 TGM1 CCT4 RPLP0 RPL13 PHB1 RPS3A ILF3 FUS PTPN1 UMPS RFC5 ATP5PB

Column: pnas.2537490123.sapp.pdf-3-CCT5
Genes (14): YWHAB MPI LDHA HSPH1 GLMN PRDX2 ACTR2 PSAT1 RAD23A VAMP7 HSPA4 PRKCSH ATP5MF GANAB

Column: pnas.2537490123.sapp.pdf-3-PSMA4
Genes (14): MYL11 HAUS7 TXN SEC11A TP53I3 UQCRC2 FLG COX4I1 RALA CCDC136 SRP14 SLC25A11 ALDOA KRT1

Column: pnas.2537490123.sapp.pdf-3-EEF1G
Genes (14): DNAJA1 CANX PSMB5 KRT2 ATP5F1C MARCKS SFN S100A7 PSMB6 YWHAQ HMOX2 RPL12 SERPINB3 KRT9

Column: pnas.2537490123.sapp.pdf-3-TOMM22
Genes (13): KRT80 SRPRB HSD17B12 FLG2 CALML5 KPRP ARMC6 LYPLAL1 CCT7 NCR3LG1 RTN4 KPLCE SERBP1

Column: pnas.2537490123.sapp.pdf-3-ATP6V1A
Genes (14): DPM1 XPO7 STX16 SBSN LDHB COX15 SACM1L RPS13 TOR1AIP1 RPL4 DLST XPO5 SUCLA2 KRT4

Column: pnas.2537490123.sapp.pdf-4-TUBB4A
Genes (22): TUBB ATP5F1B TUBB3 TUBB4B TUBB2B ATP5F1A DDOST TUBA4A BZW2 TUBB2A TMPO STK38 UBA52 TUBA1B TRIP13 TUBA1A OAT RCN2 TUBB6 ATXN10 PLIN3 TCP1

Column: pnas.2537490123.sapp.pdf-4-ACTG1
Genes (23): ABHD12 GSDME RRM2 S100A8 PHGDH DCD HAT1 PRORP TKFC SAAL1 UMPS EIF2B3 FAF2 BSG RUVBL2 EPHX1 CD27 YBX1 PREB CCT2 DDRGK1 IDH2 NAMPT

Column: pnas.2537490123.sapp.pdf-4-CCT7
Genes (21): RBBP4 WDR77 RCCD1 ORC5 SGPL1 DCTN2 NDUFS2 HACD3 EIF3F H3-5 PSMD6 B4GAT1 STK38L SLC30A9 CCT3 SYAP1 COQ8A FAM114A2 PDIA6 CYP51A1 AAR2

Column: pnas.2537490123.sapp.pdf-4-UFSP2
Genes (22): HSPA8 PI4K2A SDF4 TUFM EIF4A1 COQ8B PPM1F PRKAR1A FEN1 CCDC47 JDP2 CYP2S1 PPP2R5E ORC4 VPS4A CCZ1 ALG1 EIF5 RCC2 KPNB1 TBL2 GPR180

Column: pnas.2537490123.sapp.pdf-4-EIF2S2
Genes (22): PTDSS2 DHCR24 SPTLC2 IL2 GLUD2 TMX3 LNPK ARL6IP5 QTRT2 MAGEB3 EMG1 ADPGK POTEE CDC42EP1 ATP2A2 CALU TP53 DIPK2A NAP1L1 FARSA TRIM21 RPL4

Column: pnas.2537490123.sapp.pdf-4-FNDC8
Genes (22): PTBP1 HSPD1 XPO1 TTI2 VAT1 RPL3 TM9SF4 MAP2K2 IFIT2 ATP1B1 CYP20A1 IKBIP IFT56 HSPA14 MDH2 CIP2A ENDOD1 AHCY MAP2K7 DPH1 TBC1D3 TIPIN

Column: pnas.2537490123.sapp.pdf-4-SH2B2
Genes (22): HEATR3 COQ6 TUBG2 ANO10 ANO5 TRPC3 B4GALT5 CSE1L PPIP5K2 CPVL DLST IPO9 SLC1A3 THEMIS TNPO3 XPO5 KIF11 ZNF790 DNAI7 UACA TXNDC5 TOP1MT

Column: pnas.2537490123.sapp.pdf-5-BZW1
Genes (15): ARMC6 PSMD11 PSMC3 EEF1A1 RUVBL1 ZNG1B SPTLC1 FAR1 CCT4 ATP6V1H EEF1G PSMC2 KPNA2 EIF3E ALDH3A2

Column: pnas.2537490123.sapp.pdf-5-ENO1
Genes (15): RRP1 PSMD12 HNRNPH1 ACTR1A PRKAR2A RBBP7 HADHB APMAP HNRNPF PCYOX1 PELO CNP PSMC5 PSMC1 PSMC4

Column: pnas.2537490123.sapp.pdf-5-PTPN1
Genes (14): HSPA13 NUP43 PLIN2 SUCLA2 STT3A TNPO1 PRRC1 DNAJA1 DARS1 LPCAT1 HGH1 PPP2R5A SERBP1 EARS2

Column: pnas.2537490123.sapp.pdf-5-LINC01559
Genes (15): NR2F1 TM9SF3 NELFE DYNC1LI1 HAUS7 EIF2S3 CANX SSB XPOT SERPINH1 SUCLG2 DNAJC7 ATL3 ACADM PSMA7

Column: pnas.2537490123.sapp.pdf-5-UBE2Q1
Genes (14): SYPL1 IFIT1 AAAS FKBP8 PPM1B SERINC1 LUC7L2 CDO1 ASB4 CDX4 MAT2A PDIA3 LMAN1 CASP12

Column: pnas.2537490123.sapp.pdf-5-HSPA5
Genes (14): SNX4 RTN4 SEC62 SLC39A14 CNOT11 ASPH LPCAT4 PPP2R2A GLA TPP1 PRKX PHF21A ADCK1 FDFT1

Column: pnas.2537490123.sapp.pdf-5-LBR
Genes (15): FHAD1 MSH5 PKP3 SPINK5 PPFIA1 FILIP1L TTLL5 WDR62 MTOR NKTR IPO7 ZEB1 CCPG1 CNTNAP1 OBSCN

Column: pnas.2537490123.sapp.pdf-6-Unnamed_0
Genes (17): CCT8 TUBB2A TUBB2B TUBB4B RUVBL2 TUBB4A ACTG1 CCT4 HSPD1 HRNR CCT7 ATP5F1A TUBA1B EEF1A1 TUBB ATP5F1B TUBB6

Column: pnas.2537490123.sapp.pdf-6-CD27
Genes (17): CCT6A RPN2 ALB RBBP4 NAP1L4 EIF4A1 CCT2 BZW2 EEF1G RUVBL1 TCP1 BZW1 CCT5 RBBP7 YBX1 HNRNPK H2BC21

Column: pnas.2537490123.sapp.pdf-6-Unnamed_1
Genes (16): RPL3 CCDC47 HAT1 DCD CANX EIF3F DDOST S100A8 FAF2 ATXN10 KPNA2 HNRNPH1 CCT3 TMPO HNRNPF HADHB

Column: pnas.2537490123.sapp.pdf-6-PHGDH
Genes (16): TUBA4B DNAJA1 SERBP1 HSPA8 P4HB UQCRC2 BSG UMPS RPL4 UBA52 EIF3E PSMD12 TOR1AIP1 PDIA6 TKFC ST13

Column: pnas.2537490123.sapp.pdf-6-NAP1L1
Genes (16): MAT2A TRAF2 SAAL1 PSMC3 VIM GPS1 DLST NONO NAMPT IMPDH2 DHCR24 RAD23B OAT NCLN PRKAR2A YARS1

Column: pnas.2537490123.sapp.pdf-6-EIF5
Genes (16): SRP54 KDM2A LBR NPM1 ARCN1 DDX39A PSMC5 HAS1 APMAP AHSG DNAJA4 SERPINH1 RPN1 PSMC4 SSB DEFA1

Column: pnas.2537490123.sapp.pdf-6-AGK
Genes (16): PELO TXN DARS1 KPRP RBAK SPTLC1 PLIN2 TUFM PSMC2 SETX TBL2 PIP NOB1 CNP HNRNPD HLA-A
